Source: Rummagene, which extracts columns of genes from supplementary tables. Genes are given as human symbols even where the study used another organism, and not in the table's order.

Genes (65): ADGRV1, ALPG, ALPP, ATP6V0A4, BPI, C3AR1, CACNG3, CCNB3, CCR2, CCR8, CD2, CD27, CD37, CD3D, CD3G, CD72, CD79A, CD79B, CD83, CEACAM3, CEACAM8, CELSR3, DCLK2, DYRK4, FASLG, FCRL1, FCRLA, GLRB, GRM2, GYPA, H1-6, HEPACAM, HERC5, HMMR, IZUMO4, KCNN4, KLK2, KLK3, LILRA4, MS4A8, MUC12, NANOG, NBPF3, NGB, OTUB2, PSG1, RBMXL2, RBMXL3, SIGLEC8, SLC13A5, SLC22A12, SLC2A14, SLC34A1, SLC45A3, SLC46A2, SLC4A1, SLC6A11, SLC7A3, SPATA19, SV2C, TNFRSF13C, TSPAN16, UPK1A, UPK3B, ZP2
Column: ltac009_suppl_supplementary_material.docx-0-Gene_symbol
Caption: cancer type, we analyzed the average differences between tumour and matched healthy tissue (see **Supplementary Methods**)  Click here for additional data file

Paper: PMC9327123
